Gene lists read by software from the paper's tables and supplementary files (Rummagene). Names were converted to human gene symbols, whatever the organism studied; row order is not kept.

Genes (9): ADARB1, COL18A1, CSTB, FTCD, ITGB2, PRMT2, S100B, SUMO3, TRPM2
Column: v1.xml-Table_4-Protein

Paper: PMC5471624
